Gene lists read by software from the paper's tables and supplementary files (Rummagene). Names were converted to human gene symbols, whatever the organism studied; row order is not kept.

Genes (5): C2 C3 C4A C5 C6
Column: 41598_2025_8832_MOESM1_ESM.docx-2-sample

Paper: PMC12223130
